Paper: PMC7243334
Gene lists read by software from the paper's tables and supplementary files (Rummagene). Names were converted to human gene symbols, whatever the organism studied; row order is not kept.

Column: 12916_2020_Article_1605.nxml--Gene_symbol
Caption: Linear regression analysis identified **2**  Circulating mRNAs that were differentially expressed in the maternal blood of prospective FOX cohort preterm fetal growth restriction vs healthy pregnancies identified by RNA-seq and linear regression analysisMTRNR2L1TPST1ADAMTS2DAAM2CFAP54RNR1RNR2MTRNR2L8MTRNR2L2LOC100505635NR4A2UGT2B11TSC22D3EMP1ALOX15MTRNR2L10OLAHPTGDR2CFAP45PGM5
Genes (13): CFAP54 TPST1 CFAP45 UGT2B11 PGM5 PTGDR2 DAAM2 OLAH NR4A2 TSC22D3 ALOX15 EMP1 ADAMTS2

Column: 12916_2020_1605_MOESM1_ESM.docx-2-Gene
Caption: pregnancies where bloods were taken preterm and they progressed to term gestation (n = **1**)  Additional file 1 Supplementary Table 1. Patient characteristics for the cases of Fetal Growth Restriction (FGR) and control cohorts as part of the EVVEREST study. Supplementary Table 2. Patient characteristics for the cohort of stillbirths and controls. Supplementary Table 3. Summary of the postulated biological functions of the proteins encoded by the five genes that were differentially regulated in the FOX cohort. Supplementary Fig. S1. Expression of circulating mRNAs among pregnancies with preterm fetal growth restriction in the FOX cohort. A-H shows qRT-PCR expression of eight genes identified by RNA-seq, and their respective receiver operating characteristic (AUC) curves. Controls were ongoing pregnancies unaffected by growth restriction where bloods were collected around the same gestational ages. **** p < 0.0001. Error bars are mean ± SEM. Supplementary Fig. S2. Expression of five circulating mRNAs among 16 women who had bloods taken just prior to (Pre), and 24 h after (Post) an intramuscular injection of corticosteroid (11.4 mg of betamethasone). These are the same five mRNAs as those shown in Fig. 1 of the main manuscript. None were significantly different after the injection of corticosteroids. Error bars are mean ± SEM. Supplementary Fig. S3. Expression of eight circulating mRNAs among 16 women who had bloods taken just prior to (Pre), and 24 h after (Post) an intramuscular injection of corticosteroid (11.4 mg of betamethasone). These are the same eight mRNAs as those shown in supplementary Fig. S1. ** p < 0.01, *** p < 0.001, **** p < 0.0001. Error bars are mean ± SEM. Supplementary Fig. S4. Expression of the five circulating mRNAs in the FOX cohort where the cases of preterm fetal growth restriction were split according to whether there was co-existent preeclampsia, or not
Genes (5): UGT2B11 NR4A2 SKIL PGM5 EMP1
